Paper: PMC7517826 (part 3 of 13)
Gene lists read by software from the paper's tables and supplementary files (Rummagene). Names were converted to human gene symbols, whatever the organism studied; row order is not kept.

Column: 13045_2020_941_MOESM14_ESM.xlsx-P08-Unnamed_0
Caption: BMMCs. We used Microwell-seq on three healthy donors and established the analysis pipeline (Fig. S**1**)  Additional file 14: Table S1. Marker genes of individual t-SNE map
Genes (62): TUBB4B, NDUFB11, SMARCA4, LYZ, B2M, TNFSF13B, SH3BGRL3, CD59, PRDX5, CD24, PPIA, S100A9, CYBA, ACTG1, CSTA, PLAC8, TMSB10, EEF2, TAX1BP1, HLA-A, SLC25A51, ELANE, RAC2, PKM, SLPI, BNIP2, SLC75A1, ALOX5AP, S100A11, RGL4, SERPINB1, APRT, ATP8B4, CLEC11A, PRTN3, SSR1, LUC7L3, AZU1, DEFA4, MRPL20, TYROBP, GLRX, NKG7, CEACAM6, CST7, RNASE3, S100A10, DEFA3, NDUFB9, MPO, HLA-C, MS4A3, HCST, GCA, TUBB1, SOX4, CD82, GNAS, NUDT3, HBB, DAD1, COPZ1

Column: 13045_2020_941_MOESM14_ESM.xlsx-P08-gene
Caption: BMMCs. We used Microwell-seq on three healthy donors and established the analysis pipeline (Fig. S**1**)  Additional file 14: Table S1. Marker genes of individual t-SNE map
Genes (90): ANP32B, S100A10, CEACAM6, RGL4, HMGB2, STMN1, CALM2, YBX1, ELANE, MRPL20, DUT, NDUFB1, SMARCA4, H2AZ1, HMGB1, GNAS, PPIA, PKM, B2M, PCNA, HMGN1, COX8A, S100A9, SRGN, SNRPB, DAD1, S100A11, SERPINB1, COPZ1, PLAC8, DEFA3, TYROBP, NUCB2, NKG7, RAC2, LUC7L3, CLEC11A, MS4A3, SSR1, IGLL1, RNASE3, TMBIM6, ATP8B4, RAN, CTSG, APRT, GLRX, SLC75A1, NUDT3, AZU1, SLPI, SOX4, TUBB4B, NDUFB9, TUBA1B, NDUFB4, HCST, RANBP1, CD24, CYBA, TAX1BP1, PCLAF, BEX3, HLA-A, SLC25A5, HNRNPA2B1, H2AZ2, HLA-C, ANAPC11, ACTG1, CST7, P4HB, TNFSF13B, PRDX5, TUBB, DEFA4, TMSB10, ALOX5AP, MPO, PRTN3, HBB, GCA, EEF2, SH3BGRL3, LYZ, RNASE2, CD59, BNIP2, CSTA, CD82

Column: 13045_2020_941_MOESM14_ESM.xlsx-P09-Unnamed_0
Caption: BMMCs. We used Microwell-seq on three healthy donors and established the analysis pipeline (Fig. S**1**)  Additional file 14: Table S1. Marker genes of individual t-SNE map
Genes (232): SRP14, SLC25A51, TFDP1, BPI, SLC40A1, UQCRH, PPDPF, ANXA1, NDUFA11, HLA-DRA, CD74, ESD, SLC25A39, POLR2K, ECHS1, ARHGDIB, PSAP, MRPL51, NDUFB11, VBP1, CITED2, CD36, PCMT1, IFITM2, ALOX5AP, AIF1, SELENOF, DUSP1, RPL14, CA11, HNRNPC, CAT, CAP1, COX7B2, TKT, HDGF, PET100, GLRX, NCOA4, HCST, FXYD5, ILF2, OGT, DDX21, CPA3, EIF1B, MYB, ENO1, EVI2B, COX7C, DDT, PSMA4, MRPL13, SUPT4H1, DEFB1, MICOS10, GYPB, CTSS, EAF2, BSG, KTN1, UBB, HLA-A, NDUFA3, MFSD1, CTSG, TOP2B, AMD1, GLRX5, TXNDC17, TMBIM1, ACTN4, TMPO, PARK7, TNFSF13B, DNAJC19, FOS, MGST1, TMSB4X, DYNLL1, GRN, EIF3K, LAMTOR5, S100P, GYPA, FLT3, PRDX3, ACTN1, LSM5, RPAIN, LCP1, GSTO1, EREG, TXNL1, SKP1, ARPC1B, CLEC11A, CBX3, DDX17, TMEM14B, BASP1, PLEK, HBZ, NOP9, CSNK2B, NAP1L1, NDUFB9, PDCD5, RRM2, TUBB1, CEACAM8, SRRM2, GSTM3, TUBA1B, HEMGN, MMADHC, RNASE3, PSMB3, NUSAP1, GPI, HSPA8, GMFG, EIF2S2, CEACAM6, FCN1, GTSF1, PRSS57, BEX1, TSPO, NEDD8, MAN2A2, FTL, PIN4, CYBA, PPIA, CD44, XBP1, ROMO1, METTL5, MT-CO3, CKLF, MPO, ELANE, SRGN, HMBS, TFR2, RAB27A, FYB1, SPINK2, TRIR, YBX3, SLC4A1, AK6, SORL1, NDUFS4, FECH, TUBA1C, SOX4, PTTG1, HHEX, NREP, PAICS, CIAO2A, NOP53, SELL, CLCN1, CTSD, RFLNB, MRPL3, PSMB2, STMN1, BTG1, ACTB, TYMS, CSTA, MSN, EEF1E1, SEC62, IGLL1, PRDX6, CST7, VPS29, PSMA3, VIM, TENT5A, COX5B, APLP2, GSN, EIF2AK1, DNAJA1, NPM1, HBM, CLEC12A, MGST3, CANX, SRSF3, SNRPB, NDUFB3, MRPS18B, TAF9, ALAS2, EMB, SRI, TSC22D1, SERPINB1, RPA2, PFN1, TOP2A, MRPL20, UCP2, GSTP1, AZU1, NDUFA12, CA2, CCT5, PSMB1, MAGOH, PLAC8, CFD, CWC15, RAC2, COX6B1, RNASE2, UQCR11, GNAI2, FKBP3, IFT25, DEFA4, AMMECR1, CA12, RHAG, ANP32B

Column: 13045_2020_941_MOESM14_ESM.xlsx-P09-gene
Caption: BMMCs. We used Microwell-seq on three healthy donors and established the analysis pipeline (Fig. S**1**)  Additional file 14: Table S1. Marker genes of individual t-SNE map
Genes (353): CPA3, ARHGDIB, SNRPE, RFLNB, FTH1, ATP5MC1, COX8A, COX6A1, TMPO, DUT, STMN1, MPO, CYCS, SLC40A1, ERH, PKM, LSM3, LYZ, NDUFA6, TAF9, PSMA4, POLR2L, SRP14, HBA1, VPS29, POLR2K, MPC2, DDX17, DEFB1, SRGN, TSPO, KTN1, CANX, SKP1, CLEC11A, TBCA, ACTB, FOS, MFSD1, EIF1B, TMEM14B, ESD, TRIR, PRDX2, EREG, GTSF1, TUBA1B, NDUFB9, SSBP1, GLRX5, MGST1, NHP2, FAM178B, S100A4, TENT5A, SRSF3, HBD, FXYD5, PCLAF, TYROBP, CALM2, VIM, COX7B, PRSS57, TXNL1, RNASEH2C, PPIA, GTF3C6, S100P, SELL, ATP5PB, CFD, NDUFA2, SLIRP, BPI, NDUFC1, SVIP, NDUFB6, NCOA4, MICOS10, METTL5, SEC62, GSTM3, MRPL52, METAP2, HBG2, BLVRB, TXNDC17, UCP2, FTL, NDUFS4, DYNLL1, HBZ, FYB1, PSMB2, DDX21, ENO1, RHAG, CTSD, DEFA3, CBX3, MYB, TYMS, VBP1, SNRPB2, TOP2A, DDT, GSTP1, POMP, DEFA4, ELANE, GYPA, GSTO1, SNRPC, PARK7, YBX1, NPM1, MMADHC, CWC15, MT-CO3, CHCHD2, AK6, PTTG1, SORL1, IFITM3, PPDPF, CAP1, UQCR10, SNRPD2, ATP5MJ, APLP2, BTG1, PCMT1, GYPB, COX6B1, PSMB3, GPI, CNRIP1, RRM2, RNASE2, NAP1L1, SNRPG, TPRKB, MRPL51, H2AZ1, HMGB1, IFT25, CIAO2A, HNRNPC, HBB, ATP5F1E, SERPINB1, RAN, BEX1, PFN1, MRPL20, CTSG, ILF2, TKT, SLC25A5, PIN4, PDCD5, SNRPD1, TOP2B, ARPC1B, COX7C, HMBS, TMBIM1, AMMECR1, RPS27L, CEACAM8, HLA-A, CLC, UBB, TFRC, FCN1, S100A8, NDUFB8, ATP5PF, DNAJC19, RPL22L1, CKLF, MRPL3, TUBA1C, MAN2A2, XBP1, GTF2A2, TFDP1, COX7A2, RPAIN, PSMA3, IFITM2, MRPS18B, SUB1, RPA3, NEDD8, BSG, RAB27A, RAC2, MGST3, ECHS1, GNAI2, CSTA, GRN, PRDX3, CA2, TIMM8B, NDUFAB1, SELENOF, RPL14, HMGB2, RBX1, CSNK2B, PLAC8, SLC25A39, RNASE3, HBA2, MS4A3, AMD1, S100A6, UBL5, HEMGN, CTSS, EVI2B, LAMTOR5, SUPT4H1, ATP5IF1, CLEC12A, SNRPD3, HLA-B, MT-ATP8, FECH, UQCR11, COX6C, AZU1, CD74, HLA-C, LXN, EIF3K, HCST, NDUFB4, LSM5, HSP90AA1, CCT5, P4HB, ATP5MF, GMFG, SRI, EEF1E1, ROMO1, GPX4, SOX4, CEACAM6, PCNA, NUSAP1, AIF1, MAGOH, ATP5MK, HHEX, CYBA, NDUFA3, CCT6A, APOC1, EMB, HLA-DRA, HSPA8, BASP1, NDUFA1, FLT3, IGLL1, EIF5B, SERF2, OGT, PET100, TMA7, ACTN1, ALOX5AP, UQCRQ, DUSP1, CAT, HSPD1, PRDX6, NOP53, HSPE1, GSN, CITED2, ACTN4, PA2G4, RBIS, EAF2, NREP, FKBP3, TNFSF13B, UQCRH, AHSP, LCP1, COX5B, COX5A, GLRX, PSMA2, TRMT112, SNRPB, NME1, PSMB1, NDUFB3, ANXA1, NDUFA12, CD36, HBM, SRRM2, NDUFS5, SLC4A1, TSC22D1, CD24, ANP32B, REXO2, ITM2B, DNAJA1, HDGF, OST4, TMSB4X, PSAP, SOD1, VDAC1, MSN, CST7, EIF2AK1, UROD, ALAS2, CA1, YBX3, COXFA4, GYPC, SPINK2, NDUFB1, ACTR2, SNRPF, ENY2, S100A9, SLC25A37, PLEK, ATP5MC3, CD44, MRPL13, PAICS, TUBB, PSMA7, PSMB6, EIF2S2, LAPTM5, ATP5ME, ATP5PO, NOP10

Column: 13045_2020_941_MOESM14_ESM.xlsx-P10-Unnamed_0
Caption: BMMCs. We used Microwell-seq on three healthy donors and established the analysis pipeline (Fig. S**1**)  Additional file 14: Table S1. Marker genes of individual t-SNE map
Genes (343): PCLAF, RPL38, PKM, STOM, RPS9, RPS4X, MS4A3, RPS2, ARPC3, CCT8, CALM3, SLC4A1, ANP32B, RPL10, SLIRP, RPL18, FKBP2, PSMB7, C12orf57, RPL27A, DERL3, SELENOS, SIVA1, JCHAIN, TUFM, SMIM24, NDUFB6, SCYL1, POLR2K, RPL12, LTA4H, CLEC11A, RPLP1, HBM, RACK1, BTG2, RNASE2, RAB31, RPL7, PARK7, CTSG, RPS23, ARPC1B, SELENOK, SNRPG, NAP1L1, MPC2, RPL8, APMAP, DPY30, FKBP1A, RPS17, ICAM4, TPPP3, HK1, PLPP5, SEC11C, UBE2K, HBA2, RPL37A, TALDO1, CRELD2, RPS4Y1, IGLL1, ANAPC16, PECAM1, ARPC2, RPL29, STMN1, PRDX4, XBP1, LDHB, NACA, BLVRB, POLR2L, UBB, FCN1, MIF, METTL23, HSPA8, HSP90AB1, POMP, SNRPD1, RPS3, RPS14, HERPUD1, RPL26, TIMP1, FECH, RPS28, GTF3A, PSMB1, PSME1, GYPB, RPS7, SMC4, RPS8, ERLEC1, FBL, ANXA2, UCP2, RPS15A, DAZAP2, CKS2, MRPL13, GPX1, RPL35, LIMD2, SERPINB1, WSB1, SEC61G, CA2, TIMM10, ATP5MF, SEC62, RPL13, RPSA, P4HB, HMGN2, ARPC5, CD53, SOD1, UFM1, MSRB1, RPS26, HBD, COX8A, CFD, SPCS1, MAP1LC3B, MPO, GABARAPL2, RAC2, CST3, PTMA, HEMGN, TSPO2, GYPC, ARG1, SEC13, HP, RPLP2, PSMD8, RPS15, AHSP, RPL7A, PRDX2, SSR3, HSPE1, ATP5F1E, KDELR1, RPL39, PRDX5, EEF1B2, ABCB1, RPL21, BOLA3, RPL30, LGALS1, TAGLN2, PADI4, RPL9, SRSF3, SRGN, REEP5, RPS5, SPCS2, ATP5MK, UROD, RPS12, TAF9, SDF2L1, CAT, RPL3, RPS20, ATP5F1B, TMEM205, RPL22, GLIPR1, RPL5, RPL15, TNFRSF17, RPL19, NDUFB9, ELANE, PSMG2, HIGD1A, CYCS, PPIA, AKR1C3, ATP5MC3, MS4A6A, ATP5MC2, SPAG4, RPL4, SLC25A6, TMED10, IFI27, RPL28, RPL14, RPL6, LCN2, RPS27, RPS6, MGST3, GLRX2, RPL32, EEF1E1, ACO2, RPS3A, RPLP0, PRDX1, RPS29, CST7, EMB, NDUFB1, CTSS, TMED2, RPS18, RPS25, LSM5, EIF1, HBA1, SOX4, LST1, ALAS2, FXYD5, RPS27A, NDUFA6, C14orf119, KRTCAP2, ERGIC2, AZU1, HMGN3, VAMP8, GORASP2, ITM2C, UBE2L6, PHPT1, RPL23A, PRSS57, RPL36A, NDUFB7, RPL35A, RPS10, HAT1, TMEM59, GMFG, RPL13A, RPL41, SSR4, TSPO, MCM7, LCP1, COX5A, BIRC3, FCGR3B, HSPB1, NAA38, RPL31, ATP5IF1, ITM2B, EEF1A1, PSMB2, NPM1, SNRPD2, PSMC2, RPL36, PTTG1, RPL37, MZB1, TUBA1C, RTN3, NUCB2, RPL24, RPS13, APEX1, PCNA, HINT1, PGD, RPS21, PRTN3, RPS19, GYPA, ATP5PO, EIF3E, CIB1, ARF4, ATP5MJ, HSP90B1, ACTG1, TUBB4B, BSG, RPL34, EIF3K, UQCRH, RPL10A, CYSTM1, CCT2, TPP1, YWHAB, FDPS, SNRPE, EIF1AY, DBI, DDOST, HMBS, RPL27, CA1, MYL12B, RPL11, ISG20, VSTM1, BCL2A1, DNAJB9, EIF4A2, SPCS3, VIM, IGLL5, PEBP1, ATP5F1A, ANXA13, RPS16, SSBP1, CORO1A, HNRNPC, RPS24, RPS11, NDUFB11, TFRC, RPL23, SLC25A39, RNASEH2C, NDUFC2, S100A10, BTF3, TFF3, RHOA, SERP1, RPL18A, ARL6IP1, SUB1, HNRNPA1

Column: 13045_2020_941_MOESM14_ESM.xlsx-P10-gene
Caption: BMMCs. We used Microwell-seq on three healthy donors and established the analysis pipeline (Fig. S**1**)  Additional file 14: Table S1. Marker genes of individual t-SNE map
Genes (410): RPLP0, PCNA, ALAS2, RPL38, MSRB1, ISG20, RPSA, UCP2, IFITM2, GNG5, APMAP, RAB31, SNRPG, SEC11C, S100A9, TRH, DNAJB9, VSTM1, NDUFB6, SERP1, RPS26, RPL7, SERPINB1, ATP5MF, HLA-B, RPL34, UQCRH, LSM5, ARPC1B, RPL4, S100P, PPIA, S100A6, PARK7, RPL14, RPS28, CAT, PCLAF, MGST3, RPL37, ATP5PO, RPL11, TALDO1, COX8A, MZB1, TMED2, S100A4, RPL29, HCST, ITM2B, TMSB10, EMB, PSMB2, BSG, RPS9, RPL22, NKG7, TAGLN2, CTSS, SRSF3, HBD, TMEM205, STMN1, AHSP, HNRNPC, ATP5MJ, SIVA1, LCN2, RGL4, DDOST, S100A11, NDUFA6, RPL24, SH3BGRL3, CCT2, UBC, BOLA3, RPL41, SUB1, HSP90B1, EEF1A1, RPL10A, RPL32, RNASE2, CALM3, RPL6, RPS3A, RPL26, PKM, EIF1AY, C12orf57, LST1, RAC2, HK1, DAZAP2, TSPO, CFD, GYPA, HMGB1, ANP32B, MNDA, HINT1, SSBP1, SNRPE, HBA1, HLA-E, SSR4, RPS24, CD63, CD99, PRDX2, PSMC2, WSB1, ARPC5, SMC4, SLC25A6, FDPS, RPL30, NDUFB1, NAP1L1, RPLP1, RPS17, RPL27A, CKS2, RNASEH2C, PSME1, PSMG2, PRTN3, RPL5, CALM2, DBI, S100A12, C14orf119, STXBP2, RPS16, EIF1, RPS5, HBB, CD24, PECAM1, VIM, RAN, TAF9, BTG2, HMBS, ACO2, FKBP2, RPS19, SPCS3, HNRNPA1, RPS20, MPC2, ATP5MC3, CLEC12A, CST7, ATP5F1E, CCT8, NPM1, EIF3K, TUBA1B, S100A8, H3-3B, CORO1A, ELANE, HSPE1, CA2, LAPTM5, TMBIM6, MS4A6A, SOX4, ANXA1, MCM7, MPO, RPL23A, GLRX, NDUFB9, KDELR1, VAMP8, PGD, LIMD2, CD74, TUFM, UQCRQ, CLEC11A, ATP5F1B, HLA-DRB1, ANXA2, ITM2C, DEFA4, CST3, BPI, RPS2, SEC62, ANXA3, TNFRSF17, NDUFB7, CTSG, RPS10, ACTG1, RPL35, FBL, RPS6, RPL36, RPLP2, BCL2A1, RPL23, APEX1, POMP, NAA38, RPS23, HSP90AB1, MRPL13, FKBP1A, ATP5MK, CAMP, CAP1, RPL19, SLIRP, RPL7A, ANAPC16, DPY30, ATP5MC2, ARG1, BIRC3, HLA-DRA, SLPI, CYCS, RPS15, LGALS1, TMSB4X, MYL6, GYPC, RPS12, ATP5F1A, NACA, P4HB, CRELD2, TFF3, RPL37A, TIMP1, CALM1, RPS25, COX5A, RPL13, RPL3, RPS4Y1, RPL31, UFM1, YWHAB, IGLL1, TYROBP, RTN3, RPS14, PTTG1, STOM, FECH, HP, GORASP2, EIF3E, IFI27, RPS27, GLIPR1, KRTCAP2, RAB27A, FCER1G, SLC4A1, RPL18, GMFG, HSPB1, UROD, TPPP3, HLA-C, FCGR3B, SNRPD1, RPS13, GTF3A, NDUFB11, RPS4X, OAZ1, PRDX1, UBB, HIGD1A, CSTA, GPX1, RPS27A, POLR2K, PADI4, RPS7, HMGN2, HMGN3, ACTB, RPL9, SNRPD2, MS4A3, PRDX5, CD53, PHPT1, TMED10, SLC25A39, HSPA8, HLA-DPB1, DEFA3, IGLL5, FCN1, RPL13A, NUCB2, PRDX4, RPS21, DERL3, HLA-DPA1, EIF4A2, METTL23, RPL39, ATP5IF1, S100A10, PRSS57, SELENOS, RPS11, HBA2, EEF1B2, TPP1, RPL28, GCA, SPAG4, LDHB, SPCS2, SEC13, RPL12, MIF, RPL21, AZU1, CEACAM8, TIMM10, PEBP1, RETN, GYPB, SCYL1, SDF2L1, CA1, PSMB1, PLPP5, BTF3, IFITM3, PSMD8, HBM, FXYD5, MYL12B, RPS8, EEF1E1, POLR2L, FTH1, SELENOK, ARPC3, MAP1LC3B, RPL15, RPS15A, ARL6IP1, SSR3, GABARAPL2, RPL27, RPL35A, LCP1, ERGIC2, NDUFC2, PSAP, SMIM24, RPS18, TUBA1C, GRN, TMEM59, HERPUD1, HEMGN, HAT1, SRGN, ERLEC1, LYZ, SPCS1, PSMB7, BLVRB, PGLYRP1, BTG1, MYL12A, AKR1C3, RPL8, TUBB4B, RPL10, JCHAIN, RPL36A, PFN1, PTMA, RPS29, CIB1, REEP5, RACK1, TFRC, CYSTM1, CEACAM6, RPL18A, LTF, ARPC2, UBE2L6, SEC61G, ARF4, XBP1, LTA4H, SOD1, ALOX5AP, RPS3, CD52, RHOA

Column: 13045_2020_941_MOESM14_ESM.xlsx-P11-Unnamed_0
Caption: BMMCs. We used Microwell-seq on three healthy donors and established the analysis pipeline (Fig. S**1**)  Additional file 14: Table S1. Marker genes of individual t-SNE map
Genes (1557): H2BC5, ETFB, CIB1, ARCN1, IRF2BP2, MCEMP1, LMO4, DOK2, MRPL51, RPL9, IRF1, UBE2J1, SDF2L1, MRPL42, ZNF221, TNFSF10, B4GALT2, LMNA, PRELID2, LXN, NMRAL1, EIF3I, LBR, INO80C, GPI, CD151, RPS13, MXD1, BCL2L12, FAM162A, VAMP1, ARL6IP5, GOLGA7, TPT1, SNX31, HCLS1, DHRS9, ACTL6A, KLF6, CARD19, IFIT1, UBE2A, ATP6V0B, ANAPC13, VAMP4, RPL6, RRAGA, ELOVL5, PDCD5, ADRM1, RPSA, CENPU, HEBP1, NIBAN1, MRPL27, PSMC3, TRAF7, PRPF3, ALDOA, TRH, C1orf21, MCL1, S1PR4, RPS27A, SPAG4, KIFAP3, TIPE2, HNRNPA3, CREG1, SSR3, TUBB4B, CPNE3, IER3, MRPL47, HAX1, RALA, VNN2, COTL1, METTL22, PET100, FPR1, OXA1L, ADGRE5, CFAP20, SPARC, LSM10, PHF20L1, UNC50, TRAPPC11, PTDSS1, RPS18, ITGAE, PEBP1, FEN1, FIG4, DNTT, ARL4A, SNRPE, SH3BGRL, NT5DC1, LRRC42, IMPDH2, SMIM3, WDR54, TRMT112, PRMT2, PTPN1, NDUFAF8, SPC25, SOX15, NTPCR, CSTB, PTTG1, TIMM13, SSPN, NOP58, RPL4, LRRFIP1, SLC25A5, RHAG, ZNF280D, NT5C, RNF13, FCGR3A, MPP1, TIMM10, P2RY13, MRPL15, ARL8B, DDX55, HBM, IL1R2, FGL2, MND1, ZNF22, HP1BP3, PIGH, TCEAL8, MXD3, CXCL8, CNOT8, HLA-DMA, AURKB, PPP1R14B, CSRP2, NAA20, BCAS2, NUDT21, CALR3, TMEM43, AZIN1, DSN1, LAPTM4A, TAP1, SCARB2, LIMD2, SRI, SDF4, ZNF487, ATP6V1B2, MFSD11, EZH2, G6PD, COA8, AGA, TPST2, FLOT1, AHNAK, CEBPD, RACK1, ACTR10, RUVBL2, AMD1, LRG1, MARS1, GLRX2, SS18, GGCT, CRIP2, RTCB, POLD2, IPO13, NDUFS4, CETN3, DNPH1, RBM39, IFRD2, SYVN1, MTRES1, SELPLG, UBE2D1, SNX32, RTN4, AHSA1, CBX5, PDIA3, RGP1, CD68, SSBP2, GMPR, TAX1BP1, DNAJC10, RPS11, CALHM6, TPO, INIP, LSM4, RPLP0, ZCCHC17, DYNC1I2, RIPK2, PIK3IP1, TCP11, MS4A6A, RPL35, RHNO1, CKS1B, PPP5C, AASDHPPT, UGCG, EMP1, MYD88, SLC39A3, ETV6, UBR4, RPL10A, CTSB, CD27, MX2, SURF1, TNFRSF10C, MTHFD1, MRPL37, RPS8, MAPKAPK3, BTK, MIEN1, SMS, NACA, STXBP5, CYTIP, SLC25A46, MAPRE1, RPS29, LRMDA, CAPN2, NDUFA1, RAD51AP1, SYNGR2, GLB1, PDF, SEC62, BNIP3L, IKBIP, NUDT11, PCBD1, PLAUR, CRELD2, FANCL, SMDT1, NDUFB3, ZDHHC12, CCL3, TPSAB1, MTCH1, RGS21, TBC1D15, CMTM2, PUS1, LGALS9, PPIH, TGFB1, DDX1, ZRANB2, CCR10, UCKL1, RSBN1L, MRPS34, RNF24, TATDN1, HBB, CFLAR, STAM, ZMPSTE24, RPL24, CLEC4A, PTK2, CNN2, RPL36A, HNRNPA0, ANXA5, RPS17, PTP4A1, SSR1, CDC20, CACYBP, C15orf61, MRPL34, PSMG4, FGFR1OP2, CAPNS1, NFE2, PYGL, TBC1D10C, MPST, NDUFA11, ACTN1, WIPF1, DNAJC8, ZNF428, SERPINB12, SPAG7, AHSP, EVL, MIF, PPP1R14A, NAA10, PAPOLA, FNBP1, RBM26, MGMT, UBE2F, UTP11, TK1, FGFBP2, ATXN2, ANAPC15, TKTL1, COPS3, TUBA1C, VIM, FCN1, COX17, POMP, RHOC, ALAD, POLR2J, SELL, IRAK3, KBTBD7, TRAM1, UPF2, RPL8, CENPH, ACBD5, CD74, MARCKSL1, COX7A2L, DDX17, STAT2, XRCC5, TSNAX, SNCA, H2BC21, GPM6B, PUM2, ARF4, STMP1, RPS4X, NCOA7, GZMH, MRPL45, PSMF1, ABT1, PRMT1, MRFAP1, SRSF8, GFI1, GOSR2, DRAP1, SLC7A4, PKM, PIGC, SULT1A1, PIM2, PPP1CA, ARL4C, CKAP4, SEC14L1, PREPL, HK1, INKA1, HMOX2, EPRS1, RPL3, ORC4, CNPY2, NFKBIA, SLC11A1, FAAP20, PPP1R15A, TPM4, SDCBP, HACD1, TRAPPC4, GLUL, H3-3A, IRF7, CD3G, SNX5, NCOR2, LYSET, SFXN4, ATP5MG, SLC7A6, SERPINB11, RASSF1, TIMM17A, HNRNPA1, SERPINA1, TSEN34, LIMS1, GPR84, NAP1L1, ITGB1BP1, PCYT1A, RPS3, EEF1AKMT2, ACAT1, ITGB3BP, CCDC107, NPR3, CAMP, PCBP1, SERPINA12, ANKRD12, WDR46, EI24, TUFM, APP, GADD45A, BCL2L11, QPCT, LAMTOR5, RTCA, FRMD8, ATP2B1, EHD1, MYB, EIF1B, CDA, UMPS, CCL4, MFF, AKR7A2, KLF2, MAT2A, COL17A1, SERPINB10, GMNN, TACSTD2, MAT2B, TOMM40, SVBP, ATP8B4, CPNE1, EIF2S3, RPS12, E2F3, MBOAT7, CCT2, IFNGR1, SMCHD1, PNOC, EIF5A, XBP1, SOX4, CETN2, CALR, TAGLN2, SMARCA2, CISD2, FN3KRP, IGSF6, ZBED11, SAMSN1, HERPUD1, VRK1, FLYWCH1, WDR36, IPO7, DEPTOR, OAS1, SFPQ, SLC2A4RG, FLNA, MGST1, NMI, SAR1A, MACROH2A1, UBE2V2, HACL2, TMEM123, RPL22L1, ANAPC11, CD177, GPX1, NCF2, MAPK14, ZC3HC1, ABTB1, CLK1, ZNF672, ZSWIM7, GLIPR2, PILRA, G0S2, CD58, RBM10, ZNRD2, TIMM8B, SPTSSA, DCTPP1, DGKZ, GIMAP4, DERL3, CCNB2, RPS19, OSTF1, RPL34, PXK, LUC7L3, MYO1F, BLVRB, CD79A, CDKN1A, BLVRA, TRAPPC2, TSLIG1, TXNDC15, POP5, RPL18, REEP3, NT5C3A, LYL1, GPR160, TSG101, CALCOCO2, IFI44, RBM5, TRAPPC2L, TUBB6, HPGD, GAPVD1, RPL21, PSMB3, UBA52, RPLP1, SEC61A1, ADIPOR1, SCAF11, STX4, ARPC4, CLTB, IFI27, SMARCC1, CCDC167, SEC61G, WDR1, SIVA1, YIPF3, DARS1, IL32, SERPINB6, SAFB, TLR2, FAM174C, MIIP, TFF3, PAPSS1, CDC42EP3, CHMP3, SURF2, CASP1, TMPO, COQ4, SURF4, HLA-DRB1, CTNNBL1, TMEM33, NMT1, GLIPR1, HSPD1, FKBP14, HAVCR2, NSRP1, CAPG, SUSD3, ALG13, RSAD2, OTULINL, CCND3, CHI3L1, MORF4L2, LRRK2, SNRPD3, VPS28, CMTM3, ALKBH7, RPL37A, MSRB3, YWHAG, PHF19, SCP2, IGLL5, MLLT10, ACAA1, SERPINB2, CCT5, SMYD3, RPA3, ABRACL, CD52, CTBS, RPL26, NUCKS1, SLC35B1, THG1L, SF3B2, IL2RG, ELOC, NDUFS8, COX6B1, GNS, NUP37, KIT, BPGM, UCP2, TFPI, SSBP1, MRPS33, RRM2, NSFL1C, FAH, CHMP2A, TMBIM1, SKA3, ANP32E, VAMP5, PCCB, EEF1B2, HLA-DQA1, MPV17, IDI1, ATG3, EGFL7, HYI, CYB5B, BIRC3, TSPAN4, ENSA, ELOVL1, MAGEH1, DDX59, VKORC1, TIMP1, ALOX15, HBA1, RPL19, FOLR3, LTF, SRSF7, VAPA, DMAC1, CA1, ALG8, SPCS3, ZFP36, N4BP2L2, DDX54, SMARCB1, MDK, PDCD10, AQP9, RPS7, TTC27, RGS10, TMEM126A, CDKN3, SPN, CASP3, MAD2L2, RPL23A, UBE3A, CCND2, NDUFB6, RPS23, RGS2, IFT43, MED4, ORMDL2, VDAC1, ATP5MC2, PCED1A, IFI35, RPS15, MATR3, PPA1, CENPK, NHERF1, SNX22, MZB1, RNASET2, APEX1, NHP2, YY1AP1, POLR2I, PHF23, HOPX, TERF2IP, CD244, CYRIB, CHTOP, SLC25A4, EPX, MAGOHB, TMEM214, TSC22D3, IFI27L2, UBE2K, SEC22B, CTSD, C16orf54, MKKS, ESAM, ALOX5, PTPRC, DIAPH1, STX7, UBE2C, PRG2, CD48, IFI44L, CXCR4, MAP1LC3B, CDCA4, RPL39, LILRA2, RPS5, NAB1, FASTKD4, TOX4, SLC25A37, AMZ2, IFNGR2, H1-2, MALRD1, MRPL3, GTF2A2, MLC1, PFDN4, HSPA1A, CCDC59, NDUFS3, CD38, LYST, TMEM71, YIPF6, RPL13, GABPB1, LYAR, DGCR6L, NME1, IDH2, ARG1, DEFA3, HMGB3, CSDE1, PRG3, ALDH18A1, SH3GLB1, RACGAP1, SRM, ATP5MC1, GTF2B, UBE2D2, RCSD1, TCP1, RPL7, ZNF195, SPCS1, ICAM3, ANKRD22, PHF3, RPL18A, NDUFA2, DCK, MYOM2, CYBB, HBD, EIF3M, DDA1, TMEM60, GABARAPL2, NBDY, LY6E, DERA, RPL15, CA4, PSME1, SKAP2, MTRFR, RPS28, HLA-A, HIKESHI, BZW2, AP2M1, DCP1A, C5AR1, LDHA, FCGRT, COP1, GRHPR, PIGQ, GNB2, SEC11C, MRPS31, RPL35A, ACYP1, PRDX2, LTB, TAF7, CDKAL1, AP3S1, GALK2, CCDC51, H2AC6, APOBEC3G, PIP4P2, RAB4A, TSPO2, SPG21, RIPOR2, HLA-DRB5, R3HDM2, OSGEP, ATP1B3, RPLP2, ACSL1, LAMTOR1, DBI, RAP1A, CARHSP1, H2AZ2, TMEM140, ACAT2, NAMPT, ERLIN1, TNFRSF17, CGGBP1, NSUN5, ARSA, LGALS3, RAB34, SRSF1, TPPP3, MLF2, TMSB10, PIM1, TRAP1, PSMD3, RAB10, OSCAR, SUMO2, GOLPH3L, BID, BOLA3, KPNA2, LGALS1, CD79B, EIF3E, SELENOS, REXO2, TPD52, CDCA7L, U2AF2, IL1B, YWHAQ, GPS1, POU4F1, COPG1, AZI2, EIF2S1, KMT2C, DDT, LGALS13, MYH9, ILF2, ZYX, TYMS, PIAS1, PRKAG1, UBE2D3, UBE2G1, HSPB1, PPT1, TMEM87A, PIGF, CYB5A, AEBP1, MDN1, TWF2, ZFAND5, MMADHC, SCAMP2, DBNL, C1QBP, SELENOK, MTMR3, DNAJC19, ARL1, CDC26, CHCHD10, GSTP1, MKNK2, RPL38, KDM5B, HLA-DPA1, CLNS1A, RTF1, CD99, NUCLEOLIN, COQ7, PTPN13, NTHL1, PLAAT4, DKC1, BCL2L1, IL10RB, FBXO7, RPL36, PRF1, MCUR1, RPUSD1, DOK1, CEP20, TES, PABPN1, CISH, UCHL5, ARMCX4, DDX51, MLLT11, SHISA5, CCL5, FBXO10, SNRPF, ISG20, LY96, RPS6, PTMA, PMEPA1, WAS, HLA-DQB1, FBXL15, LENG1, BNIP2, JPT1, AP1B1, KLHDC2, RTRAF, UQCR10, AK2, EMP3, NDUFAF6, SLC38A2, BUB3, ROMO1, STARD3NL, SCCPDH, CDK11B, POLR3D, MRPL48, EFTUD2, LAIR1, HSPE1, CCNB1, CCT7, BCLAF1, TNFAIP8, PYURF, FYB2, RNF145, SHKBP1, CENPM, UBE2N, RSL1D1, SCO2, U2SURP, VMA21, RPS10, RPS25, MED28, UQCRH, RPS15A, XAF1, CD69, RPS20, RAB1A, HERC4, NSA2, MIDN, NDE1, IRF3, PRSS57, KIAA1143, ERLEC1, LCN2, ZNF593, MED29, TIPRL, SMIM24, NPM1, NUDT5, PHF5A, PGS1, EBP, GPD2, CD34, PTTG1IP2, BARD1, GBP2, FIS1, IAH1, P2RX5, RAP1B, PPP1R8, HNRNPC, IQGAP2, CDKN1B, DCTN2, LPCAT1, TBCA, DECR1, CALM2, HMBS, TIMM50, COPS5, ALAS2, NUSAP1, FABP5, MRPL40, RPS14, ATP5F1A, MFNG, EPCAM, FYB1, PPP2R5C, UBE2E1, UBE2J2, RALB, BAZ1A, MSRA, POLR1G, MGST3, MRPS18C, OSER1, RBBP7, NUP188, FFAR2, RAC1, ARLN, MIF4GD, FAM107B, KMT2B, AURKA, SLC25A14, HAUS1, GZMB, AKR1C3, ECHDC1, CKAP2, DNAJA1, MMP9, YARS1, ATP5F1C, LRP10, RPS21, SPINK4, KDELR2, TOLLIP, KIFC1, RAE1, SERPINB13, NFU1, ANXA2, ARF1, DNAJB6, DYNLRB1, DCPS, YPEL5, CHPT1, PRAM1, METTL14, DDIT4, PSMD14, SNX2, SLC45A3, SUCLG1, PPP1R10, NDUFS5, RAB7A, GADD45GIP1, PDAP1, SQSTM1, LMAN1, XPC, CCDC43, PTAFR, SLC1A5, ITGAM, APOBEC3C, TRA2B, ERGIC1, HCK, RAB11A, GNA15, DEK, UQCC2, FASTKD2, POLR2C, ACTR2, CHCHD4, CDK1, BIRC5, ATP6V1G1, DTYMK, RWDD1, DNAJB9, SMC4, FGR, MRPS5, CD96, COX7C, DSTN, NCDN, UBASH3B, PPT2, PBXIP1, CYTL1, MOB4, DDX39A, PRRG4, MGST2, FARSA, SRP68, RASGRP2, MTCH2, TMEM219, CD44, CCDC86, RPL23, UBE2L6, MRPS11, CAPZA2, JARID2, JCHAIN, TRAPPC12, SNRPA1, RHEX, SDCBP2, GNLY, GNG2, CAV1, MTDH, MRPL13, SET, RPL5, ELP5, RCN1, YBX3, AKR1A1, HMGN3, PPP1R7, GZMA, PTPN2, RAD23A, TARS1, SLC39A4, REEP5, DOCK2, TIGAR, VBP1, EIF6, ADK, MYC, CKLF, MRPL58, NDUFA6, UBXN1, COMMD3, GRB2, CD53, UBB, MCRIP1, RPL41, LSP1, LMNB2, PDE6G, NPTN, PNRC1, MPDU1, RPS27, KCNAB2, RPL29, GINS2, IL5RA, IBTK, PA2G4, RFC4, SGMS1, ASNSD1, ORMDL3, FBXL5, ATF7IP2, ATM, BUD23, PDCD4, MED24, MRPL23, CUX1, PTPN6, GYPA, FCGR3B, RPS16, NOPCHAP1, ARHGAP15, SERPINA11, PDHA1, SFT2D1, HSP90AB1, RPL7L1, WIPF2, STING1, TMEM160, CENPN, RPF1, RNF115, B2M, KIAA0319L, ALS2, FDPS, HBA2, ITM2A, NDUFB11, RPL37, ANXA1, YIF1A, BUD31, TRIT1, MRPS25, TXN, LYN, TIMCC, NOP16, HEXA, SELENOW, SF3A3, STX11, MAD2L1, ARHGEF1, METTL26, MYL6B, RNF149, CD2, KLRD1, PRDX4, MED7, RANBP1, METTL21A, MAPKAPK2, SNAPIN, ATP5IF1, TZMP1, TRIM22, COX7A2, LRRC61, ALAS1, SARAF, SUCLG2, NUDT1, FBL, RAB32, RPL11, GSTM3, CYB5R3, ORM1, SNRPD1, CAMK2G, HYOU1, UQCR11, RHOA, DCTN6, HNRNPR, UPP1, PNP, SNAPC5, SMARCD2, BAALC, MRPL55, TUSC2, PNMT, DYNLL1, SHANK3, ADSL, NHERF2, FDX1, JAML, UNG, WIPI1, RPL32, CRBN, CD7, RBM42, RPUSD3, LDHB, CXCR2, HADHA, NIFK, BCL2L2, PEX39, RRP7A, GBP1, NDFIP1, RUSF1, IFIT3, ANP32A, CD3D, BSG, NUP214, ALK, ARMC10, VLDLR, RPIA, FAM117A, PINLYP, CEACAM1, STMN3, KCNA5, RPL12, SNAPC2, SNRPB, RPL22, EIF2B3, MFSD12, RPL7A, EMB, GDF11, BRI3, RPL13A, RBCK1, EXOSC5, NASP, FDFT1, G3BP1, CDCA8, PARP9, CDCA3, CD59, FKBP11, AKT1S1, RPS2, PAICS, TESC, C1QTNF4, CNRIP1, EBNA1BP2, CCDC85B, VSIR, TENT5A, HSPA8, PDIA4, RNASEH2A, ICAM2, RPL10, MCM7, TMEM14C, CCS, ZDHHC4, GLRX3, GLO1, EXOSC8, MPC1, LAT2, UBE2T, PTTG1IP, TAF11, RPL36AL, ATP5MGL, TUBB, MANBAL, TLE5, GRINA, RFC5, DENND10, PLP2, PYCARD, WBP2, HIBCH, RBMX, LAMP2, CMSS1, FCER1A, MT-CO1, ACAA2, ACAP1, EIF4EBP1, UQCRFS1, ZBTB44, TMED3, ATP5MF, BRD4, THEMIS2, ACTN4, FNDC3B, PLPP5, PPHLN1, NDUFB7, KLF1, TXNIP, RPL31, NPM3, CDKN2D, RAB30, DUSP14, SKA2, EIF3J, DUSP12, SDHC, FUOM, HSD17B12, NOP56, DAP, ERGIC3, OLR1, URM1, CLC, HLA-DRA, MMP8, JUNB, ROGDI, ANXA13, S100A10, SLC25A6, HMGA1, ZEB2, SP110, MPEG1, MRPS16, RAB1B, HNRNPAB, TPSD1, RPS24, BRD9, ERG, CIRSR, SQLE, SRRT, CS, OAT, GYG1, TESMIN, PIGT, MCUB, TCN1, TM9SF2, MRPL1, COMMD7, GIMAP7, GBP5, UQCRQ, GDE1, DNAJB11, ICAM4, RUVBL1, RPS3A, LILRB3, RGS1, SCPEP1, TUBA1A, TRIR, IFIT2, FCGR2A, ITGB2, CD37, MDH1, GSTO1, BTF3, HLA-DPB1, DNAJB1, CD55, RNF125, NUP205, MTPN, CHST12, GOT2, PRPF40A, RPL28, GET1, HP, C12orf75, POU2AF1, YIF1B, VMP1, POLR3K, SDHD, HAT1, MAGED2, TIMMDC1, FKBP1A, SPON2, SLC25A1, SPATC1L, RILPL2, TUBA4A, CD9, ZNF76, MTLN, RPL14, SSBP3, AP1S2, MS4A2, IGFBP7, RPL30, PDLIM1, WDR82, IP6K2, RBPJ, PFKL, ID2, STAT3, OGA, RABAC1, AICDA, CLIC1, PPA2, ACSM3, TPM3, NCK1, NOL8, TSFM, PYM1, MRPS15, NME4, UBAC2, ZWINT, CENPW, STX10, PRAME, DDAH2, HINT1, SLC2A3, CDCA7, RPL27A, TMEM50B, IER3IP1, PPP1R12A
